Gene lists read by software from the paper's tables and supplementary files (Rummagene). Names were converted to human gene symbols, whatever the organism studied; row order is not kept.

Genes (37): PTGS2, ALDH1A2, PDGFRB, COL4A1, PTK2B, HES1, VEGFC, ANGPTL4, TGFBR2, LIF, JUN, TMEM204, EGR1, NRP1, MYLK, TBX3, EDN1, TGFBI, TEK, CXCL8, CAV1, COL4A2, NR2F2, WT1, ACTA2, CCL2, THY1, SMAD6, CDH2, RAMP1, SMAD7, COL5A1, PECAM1, FLT1, KDR, KLF5, ITGAV
Column: pone.0237810.s002.docx-0-Unnamed_0
Caption: **S2 Table**  List of genes differentially expressed in VCFs compared to VNCFs (limited to the top 1% of loading scores) that are referenced in “cardiovascular system development” and in “heart failure” gene sets.The list is sorted in descending order of the loading scores as listed in the PCA output.(DOCX)  Click here for additional data file

Paper: PMC7494079
